Paper: PMC8241170
Source: Rummagene, which extracts columns of genes from supplementary tables. Genes are given as human symbols even where the study used another organism, and not in the table's order.

Column: IDRD_24_1402216.nxml--Formula_code; IDRD_24_1402216.nxml--Unnamed_0
Caption: results of the physicochemical parameters of the prepared DH buccoadhesive films are presented in **Table 2**  The physicochemical parameters of the prepared DH buccoadhesive filmsF1F2F3F4F5F6F7F8F9F10F11F12F13F14F15F16
Genes (10): F9, F10, F11, ATP5PF, F5, F2, F3, F8, F7, F12
